Gene lists read by software from the paper's tables and supplementary files (Rummagene). Names were converted to human gene symbols, whatever the organism studied; row order is not kept.

Genes (11): ALDH1A1, ALDH3A1, CYP2A6, CYP2B6, CYP2C19, CYP2C8, CYP2C9, GSTA1, GSTM1, GSTP1, GSTT1
Column: Table_1.xlsx-Hoja1-Gene_Symbol
Caption: obtained in the custom panel with previously established filters in the recipient samples ( **Supplementary Table 3**)  Click here for additional data file

Paper: PMC9537744
